Paper: PMC8264775
Source: Rummagene, which extracts columns of genes from supplementary tables. Genes are given as human symbols even where the study used another organism, and not in the table's order.

Column: fcell-09-616271.nxml--Gene_symbol
Caption: performance (Figure 2B). The regression coefficient of each gene was calculated and shown in **Table 3**  Fifteen ferroptosis-related prognostic genes obtained from LASSO Cox regression modelACSL3ARNTLCISD1DDIT4EIF2S1GLS2HERPUD1LPIN1NCOA4PANX1PEBP1RELARRM2TLR4YWHAE
Genes (15): ACSL3, GLS2, TLR4, YWHAE, EIF2S1, PEBP1, CISD1, NCOA4, HERPUD1, BMAL1, PANX1, RELA, DDIT4, LPIN1, RRM2
